Paper: PMC11272161
Source: Rummagene, which extracts columns of genes from supplementary tables. Genes are given as human symbols even where the study used another organism, and not in the table's order.

Column: elife-93077-supp3.xlsx-VERHAAK_CLASSICAL-SYMBOL
Genes (120): TMED1, FZD3, NR2F6, EXTL3, GNG7, SLC6A9, MLC1, PRKD2, MAB21L1, GRIK1, MCC, BMAL1, DMWD, PEPD, SHOX2, MEGF8, OSBPL3, KLHL4, SCAMP4, SOCS2, R3HDM4, AKT2, RFXANK, GSTK1, CDH6, CD151, PTPRA, MYO5C, ACSBG1, IRF3, FGFR3, QTRT1, RIN1, ARAP3, KCNF1, DOCK6, IRS2, GLI2, LMO2, SHFL, TBX2, PMP22, GLG1, ILK, SOX9, FZD7, CLIP2, TMEM161A, ACSL3, TMEM147, PIPOX, HSPBP1, SPRY2, SIPA1L1, ACSS3, NR2E1, RFX2, CDK6, CREB5, ABCD2, CARMIL1, SMO, GNAS, NPEPL1, LRP10, ELOVL2, PCSK5, SARS2, SEMA6A, LAMB2, CC2D1A, WSCD1, TEAD3, DLC1, SLC4A4, SNTA1, POFUT1, RBCK1, MEIS1, LFNG, PDGFA, ZFHX4, LRP5, RGS6, EYA2, TRIP6, DAG1, PRPF31, ITGB8, HS3ST3B1, NPAS3, SLC6A11, APBA3, SLC12A4, KLHL25, MEOX2, GRIK5, GARRE1, BLM, LHFPL6, CAMK2B, NOS2, HMG20B, ERCC2, POMT2, KEAP1, TRIB2, GAS1, TGFB3, CDH2, VPS16, EGFR, JUND, GJA1, SLC2A10, B3GALT1, VAV3, BTBD2, SEMA6D, CDH4

Column: elife-93077-supp3.xlsx-WANG_CLASSICAL-SYMBOL
Genes (43): SLC20A2, USP8, ZHX3, STXBP3, MEOX2, ZFHX4, ACSBG1, PPARGC1A, ELOVL2, EYA2, TYK2, PNPLA6, PTPRA, UPF1, NPEPL1, PHKB, CDH4, ACSL3, RBCK1, SLC3A2, ABLIM1, BCKDHB, VAV3, GRIK1, BMAL1, PLCG1, GATM, TJP1, PLCE1, SLC4A4, FGFR3, MYO5C, NCOA1, CTNND1, PAX6, MLC1, CST3, SOX9, SPRY2, POLRMT, SALL1, DTNA, BBS1

Column: elife-93077-supp3.xlsx-VERHAAK_PRONEURAL-SYMBOL
Genes (133): KIF21B, E2F3, SLC1A1, STMN4, BCAN, LRP6, MVB12B, LRRTM4, NKAIN1, FHOD3, DPYSL4, SLCO5A1, LPAR4, CDC7, CDK5R1, YPEL1, RALGPS2, CNTN1, SEZ6L, KAT7, SPTBN2, ERBB3, ZEB2, ADGRL3, FXYD6, JADE3, TOX3, AMOTL2, GRIA2, RUFY3, PDE10A, EPHB1, NR0B1, SOX4, ATAT1, GADD45G, SOX11, TSPAN3, CELF3, HMGB3, MARCKS, GPM6A, CLGN, RAB33A, PELI1, ARHGEF9, BCOR, NCAM1, DBN1, CSNK1E, MYO10, PPM1D, BCL7A, TAF5, PCDH11X, CDKN1B, FLRT1, TMEM35A, IL1RAPL1, SOX10, PPM1E, SORCS3, PLCB4, CKB, MYT1, DPF1, MLLT11, NCALD, SRGAP3, ZNF821, ADGRB3, CXXC4, GRID2, ALCAM, TOPBP1, RAP2A, PFN2, NKX2-2, MYB, REEP1, MMP15, CASK, ASCL1, TTC3, CAMSAP2, ABAT, RBPJ, KDM1A, DGKI, ACTR1A, CBX1, MMP16, WASF1, CA10, MPPED2, TOP2B, TTYH1, EPB41, DPP6, RALGPS1, PAK5, ZC4H2, ZNF804A, FAM110B, SOX2, MAST1, HOXD3, CHD7, VAX2, CLASP2, SATB1, RAD21, ZNF711, NLGN3, MCM10, GABRA3, TMCC1, CRB1, RNFT2, PHLPP1, OLIG2, GPR17, SCG3, CRMP1, FERMT1, NRXN2, FBXO21, PAFAH1B3, P2RX7, DUSP26, GSK3B, PURG, VEZF1

Column: elife-93077-supp3.xlsx-WANG_PRONEURAL-SYMBOL
Genes (37): PTTG1, BCL11A, KCNK3, ZNF804A, ERBB3, PKMYT1, NPPA, MAST1, PFDN2, CLGN, GABRB3, NARF, MYT1, SMPD3, CPAP, RASL11B, IL1RAPL1, MYB, NMU, VIPR2, JPH3, EPHB1, SLC17A6, SOX10, HOXD3, RAB33A, DCTN3, SLC1A1, GRID2, PLCB4, PDGFRA, TCP1, UGT8, GPR17, CA10, BAMBI, DACH1

Column: elife-93077-supp3.xlsx-VERHAAK_MESENCHYMAL-SYMBOL
Genes (141): S100A11, TRADD, TMBIM1, SAT1, RUNX2, MAFB, LHFPL2, CTSB, TNFRSF1A, ANXA1, CDCP1, FNDC3B, AMPD3, FURIN, EFEMP2, THBS1, CEBPB, IL15RA, CAVIN1, MFSD1, TLR2, MRC2, BATF, STAT6, UCP2, RAC2, STXBP2, TES, RBM47, DSE, NCF2, PLBD1, NCF4, SWAP70, FHL2, COL5A1, COL1A1, LCP1, TNFRSF11A, SRPX2, ALDH3B1, CNN2, EHD2, CLIC1, CTSC, SLC16A3, ACSL1, DAB2, MVP, PLAU, BDKRB2, SYNGR2, IQGAP1, RBMS1, MYOF, VAMP5, SERPINE1, PLA2G15, RBKS, RHOG, HEXB, SEC24D, UAP1, RELB, COPZ2, ANXA4, FMNL1, PIGP, ADAM12, CLCF1, ITGA4, FES, DRAM1, RAB32, PLS3, COL1A2, CAST, ITGB2, WIPF1, MYO1F, CYTIP, EMP3, SLC10A3, CTSZ, TCIRG1, TGFBR2, P4HA2, TEC, NPC2, HEXA, WWTR1, KYNU, PYGL, THEMIS2, LOX, MAN2B1, MAN1A1, RAB27A, SQOR, PLK3, ASL, PTGER4, MAN2A1, MAPK13, ITGA5, NRP1, MYH9, ARPC1B, COL8A2, TNFAIP3, RRAS, ALOX5, SH2B3, DCBLD2, FOLR2, TRPM2, MGAT1, YAP1, LY75, TGFBI, ARSJ, NOD2, VDR, LAMB1, LTBP1, PTPN6, ZNF217, CCR5, ANXA2, SYPL1, BLVRB, SCPEP1, STAB1, CD2AP, COLGALT1, CYBRD1, SHC1, RABGAP1L, TNFRSF1B, MGST2, FHOD1

Column: elife-93077-supp3.xlsx-WANG_MESENCHYMAL-SYMBOL
Genes (28): VDR, ANPEP, RAB27A, CTSB, RAC2, TGFBI, LUM, ITGB1, BACE2, BCL3, CYP1B1, CNN2, P4HA2, COL1A2, CAV1, SYNGR2, S100A11, CDCP1, CTSC, THBS1, LOX, RUNX1, RGS2, ARPC1B, COL1A1, COL5A1, NDRG1, PTGS2

Column: elife-93077-supp6.xlsx-UP_CLASSICAL_M1_VS_M2-GSE5099_CLASSICAL_M1_VS_ALTERNATIVE_M2_MACROPHAGE_UP
Genes (126): TSPAN14, PRORP, TMEM128, SQOR, CTSZ, KDM7A, EIF3K, KIAA0513, INPP4B, RPL6, PDE4B, S100B, MLLT3, P4HA1, BTG1, NOG, GGT1, POLR3E, DEF8, RPL31, LPIN1, LPIN2, MPP7, RPS10, RASSF2, FOXO1, RPS15A, UPP1, CBLB, DOCK9, CCR7, EEF2, IKZF4, TOMM5, RIMS4, LRRN3, RPL13, ELMO1, GMPPA, RPLP1, NKIRAS1, RPLP2, ANXA6, TLK1, FUCA1, RPL30, NELL2, PARP11, CNIH4, LIPA, PLAC8, COTL1, PLEKHO1, EPSTI1, AUTS2, FXN, FBXO34, SMURF2, SFMBT2, LRIG1, SPON1, LRRC8C, COL1A2, LFNG, PUS1, YTHDC2, RSAD2, RPS6KA3, TES, AREL1, SMIM20, S1PR1, RPS19, PNP, PFDN5, SEMA3A, CNOT11, RNF213, STIM2, ANK3, BMS1, GNL3, IMPACT, ARHGAP45, CERS2, PSME2, IFIH1, MGAT1, RPS18, DPH5, BIN1, RPL12, ATP10A, GPR155, GYPC, BAG3, ATP8B2, RPL29, TPP2, PANK4, LRRC8D, EIF3F, COX7C, ZNFX1, E4F1, RGS19, APRT, MAF, LDLRAP1, ADD3, AP3M2, EIF4E2, BACC1, EEF1G, KISS1R, CIB1, RASA3, SEMA4C, RPL17, RPL9, CEPT1, RPL13A, EPB41, ADAMTS6, ACAA1, SAMHD1

Column: elife-93077-supp6.xlsx-DOWN_CLASSICAL_M1_VS_M2-GSE5099_CLASSICAL_M1_VS_ALTERNATIVE_M2_MACROPHAGE_DOWN
Genes (97): R3HDM2, RNFT2, LMO2, CHD9, RGMA, ADAMTS1, DNAI3, KIAA1217, CTTN, TCF7, ELAVL4, TNFRSF21, BATF3, LYST, UBASH3B, GLIPR1L1, SMPD3, PPM1D, SEM1, GPR4, GGA1, SLC44A5, CCNJ, DNAJC9, PELI2, INPP5B, NEK2, SPRED2, ZBTB44, TIMM23B, GALNT2, SOX4, LRRN1, DEPDC7, PLCH1, GNAQ, EPB41L2, GXYLT2, SP4, PHLPP1, SLC7A11, CHRNA3, AEBP1, TSPAN11, NEIL3, KIF23, STS, CALHM5, TRDMT1, OSBPL5, CEP97, H3-3B, PCMT1, GALNT7, PALLD, RAPGEFL1, ECT2, TFPI, CDK6, POMP, CUBN, CHSY1, PKN2, HNRNPK, HTR2A, SLC7A3, ANP32A, CBX5, QSER1, UBE2J1, CENPV, ITPRID2, YWHAQ, LAPTM4A, FZD1, RUFY2, ANOS1, DDX5, SH2D1A, CMC2, DLAT, PCGF5, IFT81, SPCS2, CORIN, CHRNA4, CAPSL, HMGB3, MELTF, PPEF1, MDM4, HHIP, MSI2, GAS7, ALDH2, SORT1, PDE10A

Column: elife-93077-supp6.xlsx-DOWN_MCSF_TREATED_MACROPHAGE-GSE5099_DAY3_VS_DAY7_MCSF_TREATED_MACROPHAGE_UP
Genes (125): SLC38A12, TLR2, ADAMTS6, ENGASE, RPS11, IFIH1, RPLP2, SSR2, SMC1A, CAP1, CRELD2, CCND2, FAM171A1, AMIGO1, OXA1L, RXYLT1, MRPL11, STK17A, EPHA4, YTHDC2, ZMAT2, RTCA, TRABD, CCR7, CUL2, TMEM200A, DUSP7, RNF213, STIM2, CIB1, RPL13A, SGSH, ARL4A, NKIRAS1, AGA, CYTIP, ZDHHC9, VPS13A, RPL13, MAP7D1, SPECC1, PDE3B, ANXA6, COTL1, DDB2, XKR6, RPL15, RPL14, PNP, EPSTI1, RPL10, CAPZB, BAG3, CCDC191, RMND5B, ZNF395, BACC1, VIPR1, PLEKHA3, UPP1, EIF3F, PINK1, HECA, LRRN3, TSC22D3, AUTS2, DNPH1, NOG, OCIAD2, SMIM19, DCTD, NSA2, ADD3, PTPRN2, RSAD2, RPL31, YIPF5, CCT4, NDRG2, RPL4, BTG1, REEP5, CUTC, AP1G1, LIPA, FAM107B, FLOT2, PIK3IP1, ASNSD1, TMBIM1, PLEKHO1, R3HDM4, RASA3, PHB1, EDC3, C14orf119, PARP11, BIN1, IGBP1, EPRS1, INPP5D, ZMYND11, VCL, ZFYVE26, GYPC, BMPR2, BMS1, RPS14, ANK3, DEF8, POLR1A, KDM7A, ADAT2, CACNA2D4, CISD1, EEF1G, ECE1, LDLRAP1, BUD31, PFDN5, S1PR2, RPS15A, SLC9A6, TOMM5, SIPA1

Column: elife-93077-supp6.xlsx-UP_MCSF_TREATED_MACROPHAGE-GSE5099_DAY3_VS_DAY7_MCSF_TREATED_MACROPHAGE_DN
Genes (99): MORF4L1, GALNT2, OSBPL5, SYPL2, QNG1, DOCK1, TMEM182, ATF2, ANAPC16, NLN, DAZAP2, ARID1B, DTYMK, SP3, ATP2A2, UBE2J1, UCN3, RASGRF1, PPM1D, KLHL24, TCF7, EXOSC6, PAPOLG, LMO2, PHF6, CUL3, ZNF366, MSI2, SEM1, PIK3C2B, CORO1C, UBASH3B, KCNJ13, GATAD2B, PPP2R1B, ERGIC1, EIF4E, CLDN19, GNA13, PKN2, RAB6A, ASS1, PRKD3, PALLD, PDE8B, TMX1, MSRB3, LEF1, TPH1, ARID1A, HMGB3, ABI2, YWHAQ, PRICKLE1, ZC3H7B, DES, SUB1, SGCD, SP4, SAT1, ECT2, CNOT6L, TPI1, LRRN1, THBS1, GALNT7, NIN, MRPL51, FBXL14, HNMT, DIPK2B, INSIG1, CA10, CHRNA3, RHBDF1, CELF1, CDK6, HCRT, MCM8, PHF8, ZBTB44, FUBP1, MDM4, ISOC1, CBX5, CAPSL, NCAPH, TNRC6C, PAX9, MARCHF7, R3HDM2, SMPD3, CYTH2, GLIPR1L1, PDCD6, SNX21, CLPTM1L, KCNB2, RUFY3
